Paper: PMC8982329
Source: Rummagene, which extracts columns of genes from supplementary tables. Genes are given as human symbols even where the study used another organism, and not in the table's order.

Column: Table_1.xlsx-Sheet1-Unnamed_1
Caption: stark difference in metabolic characteristics between a homeostatic and an HSV-infected cell (Figure 1; **Supplementary Table 1**)  RT2-PCR Amino Acid Metabolism Array Gene Expression Analysis of Mock versus HSV Infected Cells. Blue: Tryptophan Metabolism Associated Genes; Red: Serotonin Metabolism Associated Genes  Click here for additional data file
Genes (84): AADAT, AANAT, ACADM, ACAT1, ACMSD, ACY1, ADI1, AGMAT, AHCY, ALDH18A1, ALDH4A1, ALDH9A1, AMD1, AOC1, AOX1, APIP, ARG2, ASL, ASS1, AUH, BCAT2, BCKDHA, BHMT, CAD, CAT, CBS, CDO1, CKB, CPS1, CTH, CYP1B1, DAO, DBT, DDC, DLD, DNMT1, EHHADH, ENOPH1, GAMT, GATM, GCDH, GFPT1, GLS, GLUD1, GOT2, HAAO, HMGCL, HMGCS1, IDO1, INMT, IVD, KMO, KYNU, LAP3, LARS1, LDHA, MAOB, MAT1A, MCCC2, MPST, MTAP, MTR, NAGS, NIT2, NOS2, OAT, ODC1, OGDHL, OTC, OXCT2, P4HA1, PDHB, PPAT, PRODH, PRODH2, PYCR1, PYCR3, SAT1, SDS, SRM, TAT, TDO2, TPH2, WARS1
